Paper: PMC12012105
Gene lists read by software from the paper's tables and supplementary files (Rummagene). Names were converted to human gene symbols, whatever the organism studied; row order is not kept.

Column: 41420_2025_Article_2491.nxml-Table_3-Drug_or_target
Genes (7): BDH2, DDRGK1, GSTM3, PAQR4, SIT1, TNFAIP2, TRIM22
